Paper: PMC9492672 (part 21 of 35)
Gene lists read by software from the paper's tables and supplementary files (Rummagene). Names were converted to human gene symbols, whatever the organism studied; row order is not kept.

Column: 41467_2022_33140_MOESM5_ESM.xlsx-322320_3_data_set_6842449_rh6lh-VAS_Knn_m9
Caption: segregation, we identified pathways that are differentially weighted in each microglia subtype using gene module**2**  Supplementary Data 2
Genes (306): AANAT, ACAP3, ACBD3, ACO2, ADIRF, AKAP12, AKIRIN1, ALG14, ANKRD12, AP1S2, API5, APLF, AQP1, ARID5B, ARL14EP, ARRDC3, ARSB, ATAD3A, ATP10B, BCL3, BCL6, BLTP3A, BLVRB, BLZF1, C1QTNF5, C6orf136, CA8, CABIN1, CALB1, CAMKK2, CAMP, CARD19, CARTPT, CBLN1, CCDC127, CDIPT, CDK5RAP3, CFAP263, CHGB, CHMP5, CHRDL1, CLCN2, CLN6, CNTNAP4, COG1, COL16A1, COMMD8, COPE, COPG1, CRTAM, CSNK2A2, CTDSP2, CWC15, CXCL17, CYB5R4, CYC1, DAD1, DCAF13, DCPS, DDB1, DDRGK1, DDX50, DGKD, DIPK1B, DNAJA2, DOC2A, DOCK11, EAF1, EEA1, EFHC1, EIF1, EIF1AX, EIF3K, EML4, ERMARD, EXPH5, FAM3B, FAM91A1, FAU, FBXW5, FGD1, FHIP2B, FHL1, FKBP2, FSTL5, FTL, GALNT1, GART, GID8, GMPPA, GNG4, GOLGA4, GOLGB1, GTF3C1, HADHA, HBB, HBM, HCK, HEATR5B, HEXB, HNRNPLL, HPCAL1, HYAL3, IFRD1, IFT22, IFTAP, IL3RA, IMMT, ING3, ING5, INTS14, IQCH, ITGA4, ITK, ITM2B, IVNS1ABP, IZUMO4, JADE2, KCNH3, KHDRBS1, KRTCAP2, LAMTOR2, LCMT1, LIN7C, LNX1, LTF, LYSET, MAFG, MAPK6, MAX, MEX3D, MFSD11, MFSD8, MIB1, MIGA2, MKKS, MMGT1, MOB1A, MORC2, MRGBP, MSL1, MYH14, MYNN, MYOM3, MZB1, NDRG2, NDUFA13, NOL9, NOPCHAP1, NPC2, NQO1, NR1H2, NSL1, NSMCE1, NUB1, NUP54, NXPE3, PABPC4L, PAMR1, PANX2, PAXIP1, PBDC1, PCP2, PDCD10, PGAM2, PIGK, PLB1, PLEC, PLEKHO1, PLPBP, PM20D2, PNPLA8, POLR2I, PPIG, PPM1B, PPP1R17, PPP1R42, PRCC, PRKAR2A, PRRC2C, PSMA7, PSME1, PTRH1, PWWP2A, QTGAL, RAB5A, RAD21, RALA, RBM18, RBM23, RBM39, RCOR3, RDH5, RECQL, RERG, RETN, RFC3, RGS7, RIT1, RO60, RPGRIP1, RPL10A, RPL18A, RPL23, RPL28, RPL35, RPL35A, RPL38, RPL8, RPL9, RPLP0, RPLP1, RPLP2, RPS11, RPS15, RPS16, RPS18, RPS23, RPS25, RPS28, RPS3, RPS5, RREB1, RSBN1, S100A12, S100A16, S100A8, S100A9, SBNO1, SCGB3A1, SEC62, SELENOH, SERBP1, SERF2, SESN1, SH3GLB1, SHE, SHF, SHLD1, SIDT2, SIN3A, SLC1A6, SLC25A26, SLC25A37, SLC39A3, SLC45A1, SLC52A2, SLIRP, SMARCB1, SNF8, SNRPD1, SNUPN, SOAT1, SPCS3, SREK1IP1, SSR1, SSR4, STAM, STARD4, TARDBP, TAX1BP1, TCP1, TCP11L1, TFEC, THUMPD1, TM9SF2, TMEM147, TMEM178A, TMEM63B, TMEM65, TNIP1, TOPORS, TPRN, TSEN34, TSPAN12, TSPAN33, TWF2, TYW5, UBE2I, UBTF, USF2, USP13, USP14, USP39, USP42, USP45, USP46, UTS2, WDR11, WDR45B, WIPF2, WNT10B, YPEL4, YTHDC1, YTHDF1, ZBTB18, ZC3H18, ZC3H4, ZIC2, ZIC4, ZNF195, ZNF461, ZNF627, ZNF655, ZNF79, ZPR1

Column: 41467_2022_33140_MOESM5_ESM.xlsx-322320_3_data_set_6842449_rh6lh-VAS_Knn_m10
Caption: segregation, we identified pathways that are differentially weighted in each microglia subtype using gene module**2**  Supplementary Data 2
Genes (251): ACVRL1, ADAM18, ADAMTSL5, ADGRG1, ADM, AGRN, AHNAK, ALG3, ANPEP, ANXA1, AP3D1, AP3M1, ARHGDIB, ATF5, ATP6V0D1, ATP6V1G1, BAMBI, BDH2, BET1, BGN, BRIP1, BTG2, C1orf35, C2orf42, CA4, CAAP1, CASTOR1, CAV1, CAV2, CAVIN1, CAVIN2, CAVIN3, CBFA2T3, CCDC85B, CCSER2, CD36, CDC42EP1, CDCP1, CERS2, CHMP3, CIZ1, CLEC20A, CLTB, CMPK1, CMTM4, COLEC11, COQ10B, COX4I2, CPNE3, CRTAP, CSDE1, CTHRC1, CTNND1, CXCL12, DEFB124, DEK, DENND10, DNAJB9, DNASE1L1, DOK4, DUSP1, DUSP6, EGFL7, EHD1, EIF4B, EML3, ERF, EVA1B, F2R, FABP5, FAM89A, FANCA, FCGRT, FMNL1, FOS, FOXF2, FSCN1, GIMAP4, GINM1, GNG11, GPR149, GSDMD, HECTD1, HES1, HES4, HID1, HIGD1B, HIPK3, HLA-E, HNRNPM, HP1BP3, HS6ST1, ID1, ID3, IFI35, IFI6, IFITM1, IFNGR1, INKA1, ISG15, ISYNA1, ITGB1, ITM2A, JPT2, KANK3, KIAA0513, KLF2, KLF3, KLF4, KLF6, KLHL21, KRT14, LAMB2, LBR, LPGAT1, LRP10, LRRC20, LTBR, LY6E, LYSMD3, LZTS2, MAP3K7, MAP4K1, MESP2, MFSD2A, MGP, MGST2, MKNK2, MMD, MOB3C, MPHOSPH8, MRPL49, MTREX, MTX2, MUSTN1, MVP, MXD4, MYEF2, NES, NFKBIA, NNT, NUTM1, OS9, PCDH1, PDIA6, PDLIM2, PDXK, PFKFB3, PGGHG, PKN1, PLAGL1, PLK3, POU6F2, PPARG, PPIC, PPP4C, PPTC7, PSMB9, PTAR1, QPCT, RAB11A, RAB2A, RAC1, RALBP1, RAMP2, RASGRP2, RASGRP4, RASL11A, RBPJ, RCHY1, RDX, RELA, RERGL, RESF1, RFTN1, RGCC, RILP, ROBO4, RRM1, RSRC2, S100A10, S100A6, SCARF2, SCPEP1, SDC3, SELENOM, SERPINB5, SERTAD1, SF3B1, SH2D3C, SIGIRR, SIPA1, SLC10A6, SLC15A4, SLC27A3, SLC30A1, SLC35B4, SLC38A3, SLC38A5, SLC66A3, SMC3, SMTN, SNU13, SOX7, SPARC, SPATA16, SRARP, SRP54, SSR2, ST3GAL4, SUN2, SYPL1, TAGLN, TAL1, TAP1, TARS3, TBXA2R, TFPI2, TGFB1I1, TINAGL1, TMED10, TMEM176B, TMEM238, TMEM88, TMSB10, TPR, TRAM1, TRIB1, TRIM44, TRIP11, TSPAN4, TSPO, TVP23C, TXNDC16, TXNIP, UBXN4, UNC5B, VAMP5, VIM, VPS37C, VPS4B, VPS50, VTN, VWCE, WASF2, WDR1, YBX1, YTHDF2, ZFP36L1, ZNF789, ZXDC

Column: 41467_2022_33140_MOESM5_ESM.xlsx-322320_3_data_set_6842449_rh6lh-VAS_Knn_m11
Caption: segregation, we identified pathways that are differentially weighted in each microglia subtype using gene module**2**  Supplementary Data 2
Genes (243): ACOX2, ADAMTS14, ADAMTS7, ADGRG2, AGA, AK3, ALDH3A1, ALDH3B1, ANAPC4, ANKRD39, ANXA2, ARMC8, ARRDC2, ASB16, ASPN, ATF1, ATP1B4, BCAP31, BEST3, BSDC1, C1R, C1S, C3, CCDC33, CCDC80, CCN2, CCNL1, CD226, CD63, CD96, CDH3, CDKN1A, CENPK, CERCAM, CGREF1, CHKA, CHRD, CHRNB1, CHRNG, CHST8, CIAO3, CILK1, CLDN15, CLEC11A, CLEC1B, CLEC3B, CLIC2, CNST, COL14A1, COL1A1, CRABP2, CREB5, CST3, CST6, CTSH, CTSK, CTSL, CXCR4, CYB5R1, CYP4F12, DDAH2, DDR2, DELE1, DLAT, DNAJC12, DNASE2, E2F3, EBPL, ECM1, EDEM2, EFCAB13, EFCAB3, EFEMP2, EIF4G2, ELK4, EMID1, EMP1, EMP3, EPCIP, ERBB3, ESR1, EXTL3, F13A1, FAM151A, FAM186B, FAR2, FBLN1, FBN1, FBXO28, FERMT3, FKBP7, FMOD, GALNT15, GATA5, GCHFR, GOLGA2, GPRC5C, GPX8, GRAP2, HAS2, HCRT, HDIP1, HSPA4, IARS1, IFIT1, IGFBP4, IGFBP6, IKZF4, INHBA, ITGA2B, ITPA, KLHL18, KLK10, KLK5, KREMEN1, LGALS3, LLGL2, LMNA, LST1, LUM, LURAP1, MAP1S, MAPRE1, MAZ, MBTPS1, MCMDC2, MEDAG, MEPCE, MFAP5, MICAL2, MMP2, MNMIP1, MSLN, MYO18B, MYO19, MZF1, NAB1, NKAPL, NKIRAS1, NMNAT3, NOB1, NOC4L, NPRL3, NUP133, OAF, OIT3, OLFML3, PCOLCE, PCTP, PDE4A, PDE7A, PDPN, PHF2, PHYKPL, PIH1D2, PISD, PKDREJ, PLBD1, PLXNC1, PMP22, POGLUT3, PPFIA4, PPOX, PPP6C, PRELP, PROSER1, PROSER3, PRSS12, PRSS23, PSKH1, PTGIS, PTHLH, PTPRH, PTS, RABEP2, RAP1B, RAPGEFL1, RARRES1, RARRES2, RBP1, RIC3, RNASE4, RNF10, RPN2, RRBP1, S100A2, S100A4, SCARA5, SERAC1, SERPINE1, SERPINE2, SERPINF1, SERPING1, SFRP4, SFXN2, SH2D4A, SH3BGRL2, SLC12A4, SLC17A5, SLC25A43, SLC7A7, SLPI, SP140, SPATA7, SPG7, SPSB4, SSC5D, STIM1, STRA6, SULT2A1, SYT12, TBPL1, TCEANC2, TGFBI, THEM5, THRAP3, TIMP1, TJP3, TLL2, TLN1, TMEM45A, TMEM9, TMF1, TMUB2, TNFAIP6, TNIP3, TOP3B, TP53I13, TRABD, TRPC6, TSPAN15, TUBB6, TUFT1, TYRP1, UAP1, VAMP8, WDFY2, WDHD1, WFDC2, WFDC3, ZMYM6, ZNF385B, ZNF81

Column: 41467_2022_33140_MOESM5_ESM.xlsx-322320_3_data_set_6842449_rh6lh-VAS_Knn_m12
Caption: segregation, we identified pathways that are differentially weighted in each microglia subtype using gene module**2**  Supplementary Data 2
Genes (254): A2M, AASS, ABCC9, ADARB1, ADK, AIF1L, AJUBA, ALAS1, AMDHD1, ANKRD13A, ANKRD29, ANKRD50, ANO1, ANO6, AOPEP, ARHGAP17, ARHGAP25, ARHGEF12, ARHGEF6, ARL15, ARL5A, ASAP2, ATP13A3, ATP2A3, ATP8B1, AXL, B4GALT1, BACE2, BAIAP2L1, BCR, CAMK2D, CBY2, CCDC102B, CCDC192, CDC42BPA, CDK14, CDK8, CLMN, CNTN6, COBLL1, COL4A3, COL4A4, COL5A3, COL8A1, CPM, CSRP1, CYTH3, DAP, DCBLD1, DENND2A, DHH, DKK2, DLC1, DOK6, DPYD, DYNC1I1, EBF1, ECE1, ECI2, EDN1, EDNRA, EFNB2, EHD4, EIF4E3, ELN, EMCN, ENTPD1, EPS8, EPSTI1, ERC2, EVA1C, FAM107A, FAM107B, FAM13A, FAM162B, FARP1, FBLIM1, FBLN5, FCHSD2, FGF12, FGF2, FOCAD, FRMD3, GALNT13, GHR, GJC1, GLCE, GLIPR2, GLS, GPC5, GRK5, GRM3, GRM7, GRM8, GUCY1A1, GUCY1A2, GUCY1B1, HEY2, HMBOX1, HRH2, HYCC1, IGFBP3, IL13RA1, IL33, IL4I1, IL4R, IMPA2, IRF6, ITGA1, ITGA3, ITGA5, ITPRID2, JAZF1, KALRN, KCNG3, KCNJ8, KLF7, KLHL23, LAMA3, LAYN, LBH, LIMA1, LMO7, LRRFIP1, LYZ, MAML2, MAP3K14, MAP3K5, MAPK14, MAPT, MAST4, MBNL1, MCU, MET, MGLL, MMP28, MPP7, MPPED2, MYO1B, NAA35, NAALAD2, NBEAL1, NID1, NKAIN2, NOS1, NPR2, NR2F2, NXPH2, OLFML1, P4HA1, PADI6, PAG1, PCMTD1, PCSK5, PDE3A, PDE4D, PDE7B, PDGFRB, PDLIM1, PDLIM5, PDZD2, PHLPP1, PIK3R6, PLA2G12A, PLCG2, PLCL1, PLPP1, PLS3, PLXDC1, PPM1E, PRDM1, PRDM16, PTEN, PTH1R, PTK2, PTPRJ, PTPRK, PYHIN1, RAB31, RASGEF1B, RELL1, REM1, RGS3, RGS5, RHOJ, RNF128, RNF144A, RPS6KA5, RUNX1T1, RUNX3, SCN11A, SEC24B, SEL1L3, SETBP1, SGIP1, SH2B3, SH3RF1, SH3RF2, SIAH3, SIK2, SIRAL1, SLC12A2, SLC19A1, SLC30A10, SLC35F1, SLC38A11, SLC44A2, SLC8A1, SLCO1C1, SMAD6, SMC6, SNAP23, SNTB1, SNX18, SOBP, SPECC1, SRPK2, SSH2, STAT4, STK38L, SWAP70, SYNE2, SYNPO, TACR1, TBX1, TC2N, TCF15, TCF7L1, TEAD2, THSD7A, TLE4, TMC7, TMEM163, TMEM71, TNFAIP8, TNIK, TOX, TRIO, TRPC1, TRPC3, TRPC4, TRPV2, TTC28, UBAP2, UTRN, VASH2, VIPR2, VWA8, WASL, WDFY4, WDR41, WHRN, WIPF3, ZEB2

Column: 41467_2022_33140_MOESM5_ESM.xlsx-322320_3_data_set_6842449_rh6lh-VAS_Knn_m13
Caption: segregation, we identified pathways that are differentially weighted in each microglia subtype using gene module**2**  Supplementary Data 2
Genes (230): ABCC1, ABRACL, ACAP2, ADAMTS9, ADAP1, ADCY2, ADRA1A, AGT, ALK, ANKRD24, ANOS1, APBA2, APC, APC2, AQP4, ARAP2, ARHGEF26, ARPC5, AS3MT, ASPH, ASTN1, ATP1B2, ATXN1, B3GNT4, BAZ1B, BBS7, BCKDHB, BCL2, BMPR1B, BRAF, BRINP3, C1QL1, CACNA1E, CACNA2D1, CASR, CATSPERT, CDH10, CDH18, CDK5RAP2, CFAP73, CFTR, CHLSN, CHMP6, CHPT1, CLCN7, CLPX, CNGA3, CNTFR, CNTN1, CP, CPEB4, CPT1C, CSAD, CSGALNACT2, CSRNP3, CSTPP1, CTNNA2, CTTNBP2, CXXC4, DAB1, DAPK2, DBX2, DCLK1, DCLK2, DESI2, DNAJC10, DNER, DNLZ, DPYSL3, DSCAM, DTHD1, DTNA, DTWD1, EBAG9, EDNRB, EFEMP1, ELAVL1, EPM2A, ERCC8, FAM161A, FARSB, FIBCD1, FMN2, FNDC1, GALNT10, GAREM2, GATM, GDAP2, GDPD2, GFAP, GGA3, GPATCH11, GRAMD1C, GRIA4, GRID1, GRIK4, GRM5, HADH, HECW2, HEPACAM, HMGCL, HOXB3, HOXC4, HPSE2, HTR4, IGDCC3, IL21R, IL2RA, IQSEC3, JKAMP, KCNN2, KIAA0930, KIF2C, KLHL29, LMAN2, LMX1B, LONRF2, MAT2A, MATN2, MEIS1, MEIS2, METTL16, MID1, MLXIP, MSANTD2, MSH6, MSS51, MTMR10, MTUS2, MYOC, NADK2, NDST3, NFASC, NIM1K, NME3, NPAS2, NPAS3, NRXN1, NTM, NTN1, NUMBL, ODF2, OPCML, OSGEP, PADI2, PBX1, PDGFC, PDLIM3, PHYHD1, PI15, PI16, PLA2R1, PLD5, PLEKHA5, PLPP4, PNISR, POLR3B, PPM1K, PPP2R2B, PRR16, PRR5L, PRTFDC1, PRUNE2, PSD2, PSME4, PTPRA, PTPRZ1, RAB23, RAB39A, RAB3C, RALGPS1, RASSF9, RBKS, RC3H1, RETREG1, RFX4, RFXAP, RGMA, RIIAD1, RIMKLB, RNF157, ROBO2, SCD5, SCN8A, SEMA3B, SEZ6L, SFXN5, SGPP1, SHISA9, SLC1A2, SLC22A4, SLC24A4, SLC6A15, SLC6A9, SLCO6A1, SLIT1, SORCS3, SPIRE1, SPOCK2, SPON1, SSBP2, STK17B, STK32A, STK33, STXBP5, STXBP5L, SUSD4, SVOPL, TAFA5, TCP11L2, TENM2, TMEM132E, TMEM178B, TMPRSS7, TNPO2, TRAK1, TRAPPC2L, TRIM4, TRPS1, TTC39B, TUT4, UBXN11, WNK2, ZBTB25, ZC4H2, ZNF462, ZNF608, ZNF827, ZNF891, ZYG11B

Column: 41467_2022_33140_MOESM5_ESM.xlsx-322320_3_data_set_6842449_rh6lh-VAS_Knn_m14
Caption: segregation, we identified pathways that are differentially weighted in each microglia subtype using gene module**2**  Supplementary Data 2
Genes (214): ABCA2, ACSL6, ADAM22, ADCY1, ADGRB3, ADGRL3, ALKBH2, ANKIB1, ANKRD34B, ANKRD52, ANLN, ANO3, APLP1, ARHGAP33, ARPP21, ASIC4, ATG4C, ATP8A1, ATP8A2, BCL11B, BMERB1, BRINP1, CA10, CA2, CACNA1A, CACNA1B, CADM2, CADPS, CCBE1, CCDC15, CCDC88A, CD9, CDH7, CDH9, CEP170, CLDND1, CLVS1, CNTN5, CNTNAP5, COL28A1, COLGALT2, CRYAB, CSF1, CSMD1, DCC, DGKB, DGKI, DLG1, DLG2, DNM1, DOCK10, DPP10, EDIL3, EIF5A2, ELAPOR2, ENPP2, ENPP4, EPB41L3, EPHA6, ERBIN, ETNPPL, EXOC8, FGF14, FIS1, FOLH1, FOXN2, FRMD5, FRMPD4, GABRB1, GABRB2, GALNTL6, GOLGA7, GPM6B, GPR137C, GPR37, GPRC5B, GRIA1, GRIA2, GRID2, GRIK2, GRIN2A, GRIN2B, GRM1, HBP1, HCN1, HECTD2, HNRNPU, HTRA1, IGSF11, IL1RAP, IL1RAPL1, INAVA, JPH3, KAZN, KCND2, KCNH7, KCNIP4, KCNQ5, KCTD8, KHDRBS2, KHDRBS3, KIF13B, KIF1B, KLHL4, LAMA5, LAMP2, LAP3, LITAF, LPL, LRRC7, LRRTM4, MACROD2, MAG, MAL, MAP7, MCTP1, MED12L, MKLN1, MOBP, MPDZ, MSANTD3-TMEFF1, NALF1, NETO1, NETO2, NEUROD2, NKX6-2, NLGN1, NPC1, NRG1, NRXN3, NTRK2, OLFM2, OLFM3, OVOL1, P2RY1, PAK3, PCDH9, PCSK2, PDE1B, PDE1C, PDE4B, PENK, PEX5L, PFKFB2, PGAP1, PGBD5, PHACTR1, PHACTR3, PIP4K2A, PLEKHB1, PLEKHH1, PLP1, PPFIA2, PPP1R14A, PPP1R1B, PRDM9, PTCHD4, PTPN5, PTPRD, PTPRN2, PTPRO, PTPRR, QDPR, R3HDM1, R3HDM2, RALYL, REEP1, RIMS1, RYBP, SCN3A, SECISBP2L, SH3GL3, SHTN1, SLC1A4, SLC24A2, SLC2A13, SLC35F3, SLC44A1, SLC45A3, SORT1, SPART, SPOCK3, SPP1, SRI, SRRM4, SSPN, ST18, ST6GALNAC5, SYCE1L, SYNPR, SYT14, TAFA1, TENM1, TF, TGFA, TMEFF2, TMEM117, TMEM132B, TMEM144, TOR1AIP2, TRIQK, TXN, UBL3, UGT8, UNC5D, UNC79, USP31, VCPIP1, XKR4, ZDHHC20, ZFP64, ZGRF1, ZNF569, ZNF804A

Column: 41467_2022_33140_MOESM5_ESM.xlsx-322320_3_data_set_6842449_rh6lh-VAS_Knn_m15
Caption: segregation, we identified pathways that are differentially weighted in each microglia subtype using gene module**2**  Supplementary Data 2
Genes (146): ACTA2, ADAM33, ADAP2, ADCY9, AK5, AKAP6, ARHGAP10, ARHGAP6, ARHGEF10L, ARSJ, ATP2B4, BACH1, CACNA1C, CACNB2, CALD1, CAPN8, CASQ2, CCL19, CDH6, CDKL1, CDS2, CNN1, CNNM2, CRIM1, CRISPLD2, CRTC3, CSPG4, CTNNA3, DAAM2, DES, DGKG, DLG5, DMD, DOCK8, EBF2, ECM2, EFHD1, ELL2, ENAH, FADS3, FAT3, FBXO32, FGF1, FHL5, FHOD3, FILIP1L, FLNA, FRY, GALNT16, GALNT17, GALNT18, GALNTL5, GCC1, GNAI1, GRIP2, HACD1, HAPLN3, HEYL, IL22RA1, IMMP2L, INPP4B, ITIH4, JPH2, KCNAB1, KCNMB1, KCTD16, KLHL38, LDB3, LMOD1, LONRF1, LPP, MAGI1, MAP3K20, MAPRE2, MARK1, MCAM, ME1, MICU3, MPRIP, MRGPRF, MTSS2, MYH11, MYL9, MYLK, MYOCD, MYOM1, NEURL1B, NEXN, NIBAN1, NOTCH3, NPNT, NR4A2, NTF3, NTN4, OAZ2, PACSIN2, PALLD, PARM1, PDE5A, PLCE1, PPFIBP2, PPP1R12A, PPP1R12B, PRKAR2B, PRKG1, PTER, RAMP1, RASL12, RBPMS, RBPMS2, RCAN2, RGS6, RNF150, ROCK1, ROCK2, RRAD, RYR2, SCTR, SDC2, SGCD, SH3KBP1, SLC17A3, SLC51B, SLC9A1, SORBS2, SOX5, SPEG, STAC, STUM, SUSD5, SYNPO2, TBC1D1, TBX2, TENT5B, TGFB3, TMEM131L, TMEM242, TPM1, TPM2, TRIM36, TSPAN6, TTLL7, WFDC1, ZFHX3, ZNF146, ZNF75D

Column: 41467_2022_33140_MOESM5_ESM.xlsx-322320_3_data_set_6842449_rh6lh-VAS_Knn_m16
Caption: segregation, we identified pathways that are differentially weighted in each microglia subtype using gene module**2**  Supplementary Data 2
Genes (82): AGO3, AP5M1, ARNT2, ATP11B, BMP3, BMP7, BRCC3, BTAF1, C22orf23, C2CD5, C6orf89, CAPS2, CATSPERG, CBARP, CD276, CEP120, CEP135, CEP57L1, CERS5, COG7, COPG2, CSNK1D, CTPS1, DCXR, DIS3L2, DNAJC27, EGLN3, EZH1, FAM174A, FKTN, FSD2, FUS, GLRA1, GPT2, HAUS6, HTT, ICA1L, INTS3, KDM3B, KHDC3L, KSR2, LCA5L, LDLRAP1, METTL27, MINDY2, MTPAP, NCOA2, NDC1, NKAP, NOL10, PAXBP1, PHLDB3, PNPT1, PPP1R3E, PSMF1, RARS2, RASSF6, RBM34, RFC1, RNF32, RNF8, RNPC3, SIRT3, SLC25A33, SMPD2, SPTLC1, SS18, SUDS3, SURF2, SYNRG, SYTL3, TBL1X, THAP4, TMCC3, TMED5, TMEM120A, UBN1, USP37, WDR5, ZCCHC2, ZFYVE9, ZNF786

Column: 41467_2022_33140_MOESM5_ESM.xlsx-322320_3_data_set_6842449_rh6lh-VAS_Knn_m17
Caption: segregation, we identified pathways that are differentially weighted in each microglia subtype using gene module**2**  Supplementary Data 2
Genes (23): ACTN3, ASB18, ASB2, CACNA1S, CAND2, COQ8A, DENND2C, ECHDC3, EGF, FYCO1, MLIP, MYBPC1, MYOT, NEB, NTMT2, PDK4, PRMT7, SYNPO2L, TNKS2, TP63, TRIM58, TTN, VLDLR

Column: 41467_2022_33140_MOESM5_ESM.xlsx-322320_3_data_set_6842449_rh6lh-VAS_PG_m1
Caption: segregation, we identified pathways that are differentially weighted in each microglia subtype using gene module**2**  Supplementary Data 2
Genes (1071): A2M, AAK1, ABCA13, ABCB4, ABCC3, ABCC6, ABCG1, ABHD17C, ABLIM1, ABO, ABR, ACACB, ACAP1, ACER2, ACER3, ACKR1, ACOX3, ACSL5, ACTN1, ACTN4, ACTR3, ACVR1, ADAM17, ADAMTS1, ADAMTSL2, ADARB1, ADARB2, ADCY3, ADCY4, ADGRF5, ADGRG6, ADGRL2, ADGRL4, ADIPOR2, ADSS2, AFAP1L1, AFAP1L2, AFDN, AFF1, AFF3, AGAP1, AGFG1, AGO4, AGTPBP1, AIF1L, AJAP1, AKT3, ALAS1, ALPK1, ALPL, ALS2CL, AMDHD1, AMFR, ANGPT2, ANKRD13A, ANKRD29, ANKRD44, ANKS1A, ANO2, ANO6, ANXA3, AOPEP, AOX1, AP3S1, APBA1, APBB2, ARAP3, ARFGAP3, ARFGEF3, ARHGAP12, ARHGAP17, ARHGAP18, ARHGAP26, ARHGAP27, ARHGAP31, ARHGEF10, ARHGEF12, ARHGEF15, ARHGEF2, ARID3B, ARID5A, ARK2C, ARL15, ARL5A, ARL5B, ARRB1, ARSL, ASAP1, ASCC1, ASIC2, ASXL1, ATF3, ATG2B, ATL2, ATP10A, ATP11A, ATP11C, ATP13A3, ATP2A3, ATP2C2, ATP6V0A1, ATP8B1, ATP8B2, AVL9, AXIN2, B2M, B4GALT1, B4GALT5, BBS9, BCAM, BCL2L1, BCR, BEND7, BICD1, BIRC3, BMPR2, BMX, BNIP3L, BSG, BTNL9, C12orf56, C16orf89, C1orf115, C1orf54, CADPS2, CALCRL, CAMK1D, CAMK2D, CAP1, CARD10, CASKIN2, CASP10, CASP4, CBFB, CBX2, CCDC141, CCDC148, CCDC85A, CCM2L, CCNT1, CCNY, CCSER1, CD2AP, CD320, CD34, CD46, CD58, CD82, CDC14A, CDC42BPA, CDC42BPB, CDC42SE2, CDC7, CDH11, CDH2, CDH4, CDH5, CDK17, CDK3, CDK6, CDYL2, CEMIP2, CEP112, CEP85L, CGAS, CGNL1, CHD1L, CHD6, CHST11, CHSY3, CLCN3, CLDN2, CLEC16A, CLEC1A, CLEC2B, CLIC4, CLIC5, CLINT1, CLIP1, CMIP, CMSS1, CMTM8, CNKSR3, CNN3, CNOT12, CNOT6L, CNTLN, CNTNAP2, COL24A1, COL4A1, COL4A2, COL8A1, CORO1C, CPAMD8, CPD, CPNE4, CPNE8, CREM, CRHBP, CRK, CRTAC1, CRTC1, CRY1, CRYBG1, CRYBG3, CSGALNACT1, CTDP1, CTIF, CTNNA1, CTNNAL1, CTNNB1, CTNND2, CTTNBP2NL, CX3CL1, CYB5R3, CYFIP1, CYLD, CYP51A1, CYRIB, CYTH1, CYTH3, CYYR1, DAB2IP, DACH1, DAG1, DAP, DAPK1, DAPK3, DCUN1D3, DEGS2, DENND3, DENND4C, DENND5A, DENND5B, DERA, DESI1, DGKA, DGKE, DGKH, DHH, DHRSX, DIAPH1, DIPK2B, DISC1, DKK2, DLGAP1, DLGAP4, DLL1, DLL4, DNM2, DNM3, DNPEP, DOC2B, DOCK1, DOCK4, DOCK9, DPYD, DRAM2, DYNC1I1, DYSF, EBF3, ECI2, EDAR, EDN1, EEPD1, EFNA1, EFNA4, EFNB2, EFR3B, EGLN1, EHD2, EHD4, EHMT1, EIF4H, ELF1, ELF2, ELK3, ELMO1, ELN, ELOVL6, ELOVL7, EMCN, EML1, EMP2, EMSY, ENDOD1, ENG, ENTPD1, EOGT, EPAS1, EPB41, EPC2, EPHA2, EPHA4, EPHB4, EPN2, ERAP2, ERC1, ERG, ERO1B, ESAM, ESYT2, ETS1, ETS2, ETV6, EVA1C, EVC2, EVI5, EXD3, EXOC2, EXOC3L1, EXOC6, EXOC6B, EXOG, F2RL2, F8, FAM107A, FAM107B, FAM111A, FAM117A, FAM124B, FAM13C, FAM171A1, FAM222B, FBLIM1, FBLN5, FBXW11, FCHO2, FCHSD2, FCN3, FERMT2, FES, FEZ2, FGD5, FGF2, FGR, FIG4, FILIP1, FLI1, FLOT1, FLOT2, FLT1, FLT4, FLVCR2, FMNL2, FMNL3, FMO2, FNBP1L, FNIP2, FOSL2, FOXK1, FOXK2, FOXN3, FOXO1, FRAS1, FREM2, FRMD4B, FRYL, FSIP2, FSTL1, FZD4, FZD6, GARRE1, GATA2, GATAD2A, GCA, GCH1, GFOD1, GHR, GIMAP6, GIMAP8, GIT2, GLIPR2, GLOD5, GLS, GMNN, GNAI2, GNAI3, GNAL, GNAQ, GNB1, GOLM1, GOLPH3, GPC4, GPCPD1, GPD1L, GPHN, GPR155, GRAMD1A, GRAP, GRB10, GRK5, GSAP, GSE1, GSK3B, GTF2F2, H2AC6, HABP4, HDAC7, HDAC9, HEG1, HERC4, HERC6, HHEX, HIBCH, HIF3A, HIP1, HIP1R, HIVEP1, HK1, HLCS, HMCN1, HMGCR, HMGCS1, HSPA12B, HSPG2, ICA1, IER3, IFIT2, IFIT3, IFNGR2, IFT140, IGF1R, IGFBP3, IGFBP7, IKBKB, IL1R1, IL20RA, IL20RB, IL33, IL6ST, ILK, INPP4A, INPP5D, INSR, INTS6L, IPPK, IQCJ-SCHIP1, IQGAP1, IQGAP2, IRAK3, IRF6, IRF9, ITCH, ITGA1, ITGA3, ITGA5, ITGA6, ITGA9, ITGAV, ITPKB, ITPR1, ITPR2, ITPR3, ITPRID2, ITSN1, ITSN2, JAG1, JAG2, JAKMIP3, JAM2, JARID2, JAZF1, JMJD1C, KANK1, KANK4, KCNG3, KCNJ2, KCTD10, KDM7A, KIF23, KIRREL3, KL, KLF7, KLHL2, KLHL36, KLHL5, KLK13, KRAS, KSR1, L3MBTL3, LAMA3, LANCL3, LARGE1, LATS2, LDB2, LDLR, LDLRAD3, LEF1, LEMD3, LEPR, LHCGR, LHFPL2, LHX6, LIFR, LIMA1, LIMCH1, LIMK2, LIMS2, LIPG, LMBR1, LMCD1, LMO2, LNX2, LRCH1, LRIG1, LRMDA, LRP8, LRRC1, LRRC32, LRRC8A, LRRC8C, LRRC8D, LRRFIP1, LSM12, LSR, LURAP1L, LY96, LYPD6B, LYZ, MACF1, MAFF, MAGI3, MALL, MAMLD1, MAOA, MAP3K1, MAP3K11, MAP3K14, MAP3K6, MAP3K8, MAP4K2, MAP4K3, MAP4K4, MAPK1, MAPK14, MAPK3, MAPKBP1, MARK3, MASP1, MBD5, MBNL1, MCC, MCL1, MCPH1, MDFIC, MDGA2, MECOM, MEGF6, MERTK, MET, METTL9, MFHAS1, MFNG, MGAT4A, MGAT5, MICAL3, MINDY1, MINK1, MITF, MMP28, MMRN1, MMRN2, MOCOS, MORC4, MPP3, MPZL1, MPZL2, MPZL3, MRPS18A, MRTFB, MSH2, MSN, MSRB3, MTHFR, MTM1, MTUS1, MUC13, MVB12B, MX1, MXI1, MYCT1, MYH10, MYH9, MYO10, MYO1C, MYO1D, MYO1E, MYO3A, MYO5C, MYO9B, MYOF, NAAA, NAMPT, NAV1, NBEA, NCKAP1, NCOA1, NDEL1, NDRG4, NDST1, NEDD4, NEDD4L, NEDD9, NET1, NF1, NFATC2, NFE2L2, NFKB1, NFKBIZ, NHERF2, NIBAN2, NKAIN2, NKD1, NLK, NLRC3, NLRC5, NOD1, NOS1, NOS1AP, NOS3, NOSTRIN, NOTCH1, NOTCH4, NOTUM, NOVA2, NPM3, NPR1, NPR2, NPTN, NR3C1, NR4A1, NR4A3, NR5A2, NR6A1, NRG3, NRM, NRP1, NTHL1, NUMB, NUP160, NXN, NYAP2, OCLN, OCRL, OGDH, OPHN1, OSBPL10, PACC1, PADI6, PAK2, PALMD, PALS1, PANK3, PANK4, PAQR5, PARP12, PARP14, PARP4, PARVB, PCDH17, PCDH19, PCDH7, PCDHGA4, PCGF5, PCMTD1, PCNX1, PCSK5, PDE10A, PDE2A, PDE3A, PDE4D, PDE6D, PDGFB, PDLIM1, PDLIM5, PEAK1, PECAM1, PELI1, PGM2L1, PGM5, PGS1, PICALM, PIEZO1, PIGF, PIK3C2A, PIK3C2B, PIK3CB, PINX1, PITPNM2, PKD2, PKN3, PLA1A, PLA2G12A, PLA2G4A, PLAT, PLCB4, PLCD3, PLCG2, PLEKHG1, PLEKHM2, PLGRKT, PLPP1, PLPPR1, PLS3, PLXNA2, PLXND1, PNPLA6, POC1B, PODXL, POF1B, POLB, POMP, PON2, PON3, POPDC1, PPARD, PPFIA1, PPFIBP1, PPM1D, PPM1F, PPM1L, PPP1R13B, PPP1R16B, PPP2R2A, PPP2R5A, PPP3CC, PPP4R4, PRDM16, PRELID2, PREX1, PREX2, PRICKLE2, PRKAR1B, PRKD1, PRKD2, PRKD3, PRKN, PROM1, PRRG1, PRTG, PTBP3, PTK2, PTPN12, PTPN14, PTPRB, PTPRE, PTPRG, PTPRJ, PTPRM, PXDC1, PXN, QKI, RAB1A, RAB27A, RAB31, RABGEF1, RAD18, RALB, RALGAPA1, RALGAPA2, RAMP3, RANBP9, RAP1A, RAP1GDS1, RAPGEF1, RAPGEF2, RAPGEF3, RAPGEF4, RAPGEF5, RASA2, RASAL2, RASGEF1B, RASGRF2, RASGRP3, RASIP1, RASSF3, RBBP8, RBMS2, RCBTB1, RCSD1, RECQL, REEP3, REL, RELB, RGS12, RGS3, RILPL2, RIN2, RIN3, RIOK3, RNF125, RNF144A, RNF144B, RNF19A, RNF217, RNF220, RPA2, RPH3AL, RPS6KA3, RPS6KA5, RSU1, RUNDC3B, RUNX1T1, RUSC2, RWDD2B, SAMD13, SAMD8, SAMHD1, SAP30BP, SCARB1, SCARF1, SCN11A, SCN5A, SCN9A, SCRT2, SDCBP, SEC14L1, SEC24B, SELE, SELENON, SELP, SEMA3F, SEMA3G, SERINC3, SERINC5, SERPINB9, SERPINH1, SESN3, SETBP1, SETD3, SETDB2, SGCE, SGCG, SGMS1, SGMS2, SGPP2, SH2B3, SH2D3C, SH3BP5, SH3D19, SH3RF2, SH3TC1, SHANK3, SHISA5, SHROOM2, SHROOM4, SIPA1L2, SIRAL1, SIRT5, SKI, SKIL, SLC12A8, SLC16A14, SLC16A2, SLC19A3, SLC1A1, SLC2A1, SLC35F2, SLC39A10, SLC39A8, SLC44A2, SLC46A3, SLC48A1, SLC4A7, SLC52A3, SLC5A6, SLC6A6, SLC7A1, SLC7A5, SLC9A4, SLCO1A2, SLCO2A1, SLCO2B1, SLFN5, SMAD1, SMAD3, SMAD6, SMAD7, SMAD9, SMARCA1, SMARCA2, SMURF1, SMURF2, SNAP23, SNRK, SNX10, SNX18, SNX25, SORBS3, SORCS1, SOS1, SOX13, SOX17, SPATS2, SPECC1, SPNS2, SPOCK1, SPOP, SPRED2, SPTAN1, SPTBN1, SPTLC2, SRGAP1, SRPK2, ST3GAL1, ST3GAL6, ST6GALNAC3, ST8SIA1, ST8SIA4, ST8SIA6, STARD8, STARD9, STAT3, STK10, STK26, STK3, STK38L, STOX2, STX12, STX3, SULT1B1, SWAP70, SYAP1, SYN3, SYNE1, SYNPO, SYT6, TACC1, TACR1, TAF3, TAFA4, TAMALIN, TANC1, TBC1D10A, TBC1D14, TBC1D16, TBC1D22A, TBC1D30, TBC1D4, TBC1D9, TBCA, TBX1, TBX3, TBXAS1, TC2N, TCF4, TCF7L1, TCN2, TDRD7, TDRP, TEAD1, TEAD4, TEK, TES, TEX9, TFEB, TFRC, TGFBR1, TGM2, THSD7A, TIAM1, TIE1, TIMP3, TLK1, TLL1, TM4SF1, TM4SF18, TM6SF1, TMC6, TMC7, TMEM123, TMEM163, TMEM181, TMEM184B, TMEM204, TMEM267, TMEM273, TMEM44, TMOD3, TMTC1, TMTC2, TNFAIP8, TNFRSF10A, TNFRSF10B, TNFRSF19, TNFRSF1A, TNK2, TNRC6C, TOX, TOX2, TPD52L1, TPK1, TPM4, TPST2, TRABD2B, TRAK1, TRAPPC12, TRIM24, TRIO, TRIOBP, TRMT9B, TRPC1, TRPM6, TSC2, TSG101, TSHZ1, TSHZ2, TSHZ3, TSPAN14, TSPAN2, TSPAN5, TSPAN9, TTC13, TTC28, TTC7B, TUT7, TYK2, UCK2, UPF3B, UPP1, UROS, USHBP1, USP53, USP54, USP6NL, UTRN, UVRAG, VASH1, VAV3, VCAM1, VCL, VEGFC, VIPR2, VOPP1, VPS37B, VPS45, VSIG2, VWF, WDFY1, WDR72, WIPF3, WNT9B, WSCD1, WWC2, WWC3, WWTR1, XAF1, XPR1, XRN2, YES1, YPEL2, YTHDC2, ZBTB16, ZBTB20, ZBTB46, ZC3H7A, ZC3HAV1, ZFPM2, ZHX3, ZIC3, ZNF366, ZNF410, ZNF521, ZNF532, ZNF800, ZNRF1, ZNRF2, ZNRF3, ZYX, ZZEF1
